Paper: PMC9122932 (part 18 of 23)
Gene lists read by software from the paper's tables and supplementary files (Rummagene). Names were converted to human gene symbols, whatever the organism studied; row order is not kept.

Column: 41598_2022_12610_MOESM2_ESM.xlsx-Supplementary_Table_S14-Unnamed_9
Caption: of patients in the BKT cohort are shown in Table 1 and Supplementary Table **S1**  Supplementary Tables
Genes (416): GJB5, PCNT, ADGRE3, SLC11A1, CLEC10A, MS4A2, SH3BP2, FCER1A, SCT, ATP6V0C, RGS13, C3AR1, TBC1D5, ATP1B3, C1QB, CCR7, GEMIN7, PLCG1, CASP10, GCK, CDK1, CSNK1G3, S100A12, MORF4L2, ART4, CXCR2, RANGAP1, COLEC12, HS3ST3B1, CD3E, PTGER3, CFP, PRELP, NDFIP1, ARPC5L, CCR3, DEFA4, GLI2, HMGB2, IMPACT, TIE1, HIC1, S100G, UBA5, CD28, ABTB2, PAX5, MMRN1, SLAMF1, TMEM212, FLT3, TLL2, SCARF1, CASQ1, CLEC1B, PRG2, DNAJA2, CCR5, TCL1A, ALDH2, GZMK, MMRN2, BAG2, CETN2, MMP19, CD93, CD80, PHF20, TRAF3, HLA-DQA1, CHIT1, KLRG1, CD247, CEACAM8, FCRL2, AHSP, SH2D1A, CISD1, LY6D, HLCS, ARNT, SNX2, P2RY14, PNOC, DNAJB14, MADD, CD6, HBD, RBL2, ISLR, CAV3, INPP4B, IGF2, CTSG, PGK1, TREM2, BLVRA, MS4A6A, BEST1, MED1, PRB3, PLS3, CCL8, AP1M2, MAPK3, ALB, CD3G, VWF, CCL20, KLRK1, HOXA11, PRF1, FOXD1, HLA-DQB2, CD84, CLEC1A, BRSK2, ZNF197, PDE1B, NUP37, BRAF, GFRA2, IFNG, RNF7, SIT1, ROBO4, PLA2G1B, GSTM5, SSR1, CA1, GZMH, ENO1, CAV1, MFAP3, ASTE1, CRHBP, PPP1R1A, KCNK13, FGF7, CDH6, GOLGB1, PSG11, TMEM39B, RUNX1, CACNA1C, COX4I1, STAG3, CXCL9, LILRB2, CD38, LHX1, CD2, USO1, KRT7, FOXM1, CD300A, NEIL3, MGAT5, CSF2RB, LTA, ATP6V0A1, CD27, CD180, NAP1L4, DERL2, CAPN3, BTNL8, PHF3, ARL1, CD72, CCL18, TYR, KCNJ15, GZMB, TNFRSF13B, ZDHHC18, CD48, RAB25, CD3D, BANP, CD34, FARP2, HYAL2, SLC16A6, HOXA3, DSC1, PMEPA1, ACD, CA3, BMX, PARP11, MYL4, HPGDS, GPR27, CALB1, SLC4A1, CTNNA2, ALDH1A2, DNAJC4, FLT4, ATP2B2, ITIH3, CCR6, TACSTD2, DIPK2B, FLT1, IL10RA, LY9, IGLL1, CD22, ITGA2B, CLCN7, CCL13, CD40LG, BCL2L10, ADAMDEC1, GRM7, CD33, EVPL, CTBP1, TLR7, NDUFS5, GP6, F13A1, CRH, CCL22, CTSW, TSPO, MAP3K7, PTTG1, FH, SCAMP3, SNED1, CASP5, ARHGAP6, BCL2A1, ACSBG1, POU3F3, CCR8, RING1, CX3CR1, CLNS1A, CRTAM, TBX21, ARHGEF15, MNDA, SLC31A1, CMA1, BNIP2, BTF3, MTRF1, H2BC3, CD37, ITGB4, ZNF394, POLE2, NCR1, PITPNA, ICOS, KCNN3, HNRNPL, CDK2, SP140, KRT1, ATP6V1G2, HK3, PSMB9, CCR2, RBMS1, LPAR4, SEC24A, TPSAB1, P2RY13, SLCO5A1, CXCR6, DAB1, FGL2, IL1A, CD7, ITK, APOF, MEFV, GTF3C1, ATP5PF, DNASE1L3, CD86, CAMKV, PTPN4, POLDIP3, S1PR2, GABRR2, TNXB, UNG, TRAPPC2L, LONP1, TAGLN, CCR4, ZNF408, GYPB, RHAG, C1QA, PTGDR, INHBC, TBX4, SOX15, DNAJB1, CENPF, CLTA, CRYGD, RAG2, DYNC1LI2, ATP2A1, ELN, RGS1, STAR, FGF8, GMIP, MYL11, COL5A1, CTRB2, H1-1, NCAN, CSF3R, DDX3X, CAPN2, ARHGAP8, PLIN1, TFEC, AHSG, LTF, PLCG2, CNN1, CLC, CD53, KCNK7, PPP2R1B, STAM, CCL23, TF, RAB7A, EREG, HIF1A, EMCN, CD79A, MYBL2, CTLA4, FLI1, STIL, CYP27B1, RAPSN, MS4A1, ELP3, CAV2, SSTR3, GYPA, SOX10, GPR3, CD160, TOMM20, POLR2G, HTR1B, CD69, CD63, CCL17, LTK, PSMA6, PNP, RUNX2, RPLP2, GGA2, FPR2, TNFRSF17, ENTPD1, COL10A1, ADAMTSL2, KLRD1, VPREB3, ADAMTS12, MYO15A, CEP55, HRC, LAG3, LAMA3, CD70, GOLGA1, EPCAM, MYH7, CCL19, EBF2, DYNLT1, JAG2, FUS, MPL, CCR1, FAT2, RAD17, ADIPOQ, SPIB, TUBB1, COL14A1, PRKG2, CRABP1, PI3, RIPOR2, CD209, SLPI, RNASE2, ST8SIA1, EXTL1, SLC66A1, KANK3, C8G, FAM124B, FLT3LG, TNFSF11, LIMK1

Column: 41598_2022_12610_MOESM2_ESM.xlsx-Supplementary_Table_S14-Unnamed_10
Caption: of patients in the BKT cohort are shown in Table 1 and Supplementary Table **S1**  Supplementary Tables
Genes (398): TNNI1, KIF20A, PRF1, TNFSF8, CCNC, SLC25A44, TMEM40, PLCL1, WRAP53, USP36, NFATC4, PHKB, ITIH3, FBXL8, ISLR, FSCN2, CLC, SYPL1, F13A1, PRMT2, CDKL5, VN1R1, CCR4, CD79A, PTN, ENTPD1, IL21R, KSR1, ERG, S100A12, YIF1A, IMPDH1, PLXNC1, AHSP, UBE4A, PTGER1, CDA, PSMB5, ADIPOQ, CDH6, LIMS1, ITGB6, CD180, BYSL, PSG11, C1QB, MYL1, FGR, EMCN, LMOD1, CDC5L, PNOC, NPRL2, CYBB, IKZF4, NCK1, SSR4, GDF10, ARL8B, ADAMTS12, MS4A6A, AP2M1, CASP8, CD7, SIGIRR, VPS54, KCNAB2, BATF, CD96, SOX18, KANK3, FCER1A, LILRB4, CACNA1S, JAK3, BMP8B, HAS1, NFKB1, H3-3B, EXT2, TPSAB1, EIF4G2, MCTS1, ZMYND11, SH2D1B, ERN1, MICB, NOL12, ZNF221, PKLR, CDC50B, UMPS, CCR7, PCNT, AMZ2, NPY2R, CILP, CCL24, TBX21, GNG3, CCR1, CLCA2, PTCRA, CRTAM, CD34, MMP11, KRT1, EXOC1, ERLIN1, TBX4, MBD4, CTSG, CD79B, GPR4, PSMD10, KRT5, PDCD1, MCF2L2, UCP3, LAMB3, FAT2, CTNNA1, MPO, PRTN3, LSM2, AMBP, EPN2, DOC2B, CXCR2, SSR1, CRYGD, TESK1, CD3D, NCKAP1, IBSP, GJB3, BLVRA, COL6A1, ERCC3, LAD1, PVRIG, MEFV, STMN4, DAD1, TNFRSF13B, ROBO4, PTGIR, CCL22, ZBP1, CSF2, CA8, SPIB, LILRB2, CD3G, CCR3, CD27, VPREB1, ACTR3, EDN1, CEPT1, UBE2G1, SFN, TREM1, ZAP70, MCM3AP, DAGLA, P2RY14, FLT1, HOXB8, KRT6B, FKTN, EPX, DLEC1, FCRL2, CCL13, ITIH4, ATP6V1G2, CHEK1, LMTK1, SRC, FAM234B, SLC12A3, HAND2, CD53, TRAF3, TNFSF18, CD37, DDX5, GSTA4, GIPR, DNAJB1, BIN2, DPYS, CHMP7, XCL1, KLRF1, GPR3, FCER2, SERPINB9, COL19A1, IL17B, MRPS2, ALB, FLT3, IL2RB, TRPM6, VPS52, ASAP2, QPCT, MPHOSPH6, CFP, CAST, MMRN2, SKI, TACR1, CCR6, ZMYM3, NFYA, CSF3R, HBD, UBAP2, TBC1D5, PTTG1IP, PCCB, CCL25, LGALS1, GYPE, CD40LG, IFNG, PCLAF, DENR, COL14A1, IL7R, MEGF9, CD5L, CDH11, CCL19, CASQ2, PTGER3, HMBS, LYST, CD5, TCL1A, DPP8, OXA1L, GBP4, CCNG1, CD19, FPR1, GPR137B, RASA2, CLEC10A, GZMB, TUFT1, CSNK2A2, EIF2B2, GJA4, C1QA, HYAL2, ALDOB, CLEC4A, GPC4, RBMS1, CCL17, CASQ1, PRG2, TMEM70, PPP2R1B, CHI3L1, KCNK10, ABCF2, RUFY1, ARSB, DMWD, EIF5, RUNX1, SP140, CLEC1A, CRMP1, ARHGAP15, SIRPG, CD52, CAMK2B, DNM1, PPP1R1A, IGLL1, GRK6, EBF2, CD3E, ONECUT1, HS3ST3B1, LTC4S, CTLA4, ITGAX, SLC6A12, RPL14, GPI, TPO, DACH1, GPN3, GPLD1, CD9, CDK9, MYOM1, SIGLEC6, ESYT1, TBCC, CETP, GSG1, C3AR1, CACNA1C, SH2D1A, PTGDR, CDC25C, SPMIP5, RUNX3, ITGB7, ICOS, TUBB1, SLC31A1, KCNJ1, ARR3, COMP, CCL7, LILRA5, DNMT1, H1-3, STAB1, S100A14, NPHP4, CD6, HPGDS, TNFRSF8, CD22, DNASE1L3, PAX5, CD93, COLQ, IPO7, STYK1, TSPO, CLEC1B, GZMM, CD209, GZMK, CLCN7, ATP6V1E1, IRF6, SLC35A2, HEXA, DNTT, GPR18, CD300A, PTGES3, ARL1, MUSK, FCAR, SOX15, MLH3, ALDH3A2, SNRPD1, SELE, CA3, STXBP2, CD72, SNRPC, FOXC2, CASP10, MGAT2, COL6A3, DSC3, CAMLG, POU6F1, CIAPIN1, HTR2B, SMCP, IFRD2, UPK3A, ALDH2, CPA3, RHAG, CD1A, HAMP, DEFA4, DSP, COX5B, CD84, BMX, COL1A1, CCL5, GOLGA4, PRELP, GZMH, SIGLEC8, CXCR6, NXPH3, CTSW, H4C3

Column: 41598_2022_12610_MOESM2_ESM.xlsx-Supplementary_Table_S14-Unnamed_11
Caption: of patients in the BKT cohort are shown in Table 1 and Supplementary Table **S1**  Supplementary Tables
Genes (385): CCL17, MYBPC2, LYL1, RAB7A, CCR2, PTGDR, CETP, DRAXIN, ATXN7, PNOC, ADAMTSL2, PIR, CLEC10A, CRY2, CD2, MYOC, KDR, CDC25A, PGK1, SLC25A37, SCRG1, BIRC3, ROBO4, HAMP, RALA, ADIPOQ, SNX5, CLEC1B, RAG2, H2BC17, ADAMTS8, MMP19, PLP2, PYHIN1, CSF1R, GPR4, GJB3, NPAT, CCR8, CCL8, FGF7, CD3D, CCNA2, FOXP3, BAD, ART1, CA7, GOLGA4, TNPO3, CDC14A, HP, CXCR6, COL14A1, FCGR3A, VPREB3, NFRKB, ZBTB16, DENND5B, ETV3, RBL2, SON, FGFBP1, CTLA4, CD8A, ADGRL4, NCAN, SLC11A1, GZMB, CTSG, FBXL5, SORCS3, KLRD1, CYP19A1, COL10A1, CD48, FPR2, KMT2A, RAD50, MYCT1, GZMH, CD79A, MEN1, CSF1, FCER2, LILRA5, TPO, DNTT, MAN2C1, ARL4C, RYR3, MYL4, ALDH1A1, NCKAP1L, CD84, GIMAP4, HSF4, EIF2B2, GOLGB1, CABIN1, RIC8A, GPX7, PHEX, GP5, LIMK1, PHKB, EBF2, CD180, CCT6A, RNGTT, KRT19, CD2AP, DRP2, TUBB1, CCR9, CLDN4, CYC1, VENTX, SNPH, PFN2, CLEC4E, MTRF1, SDAD1, KLRK1, CSF2, SLC38A7, FPR3, KLRB1, CCR3, PTGER3, OLIG2, GZMM, MPPED1, PLXNB3, SLC10A3, NCOR2, CACNA1A, MORF4L2, NKG7, DDX17, EOMES, FSCN2, ALDH3A2, TNP2, CD69, CD33, APOF, FCGR3B, RNPEPL1, MMP17, CDC25C, CMA1, BAG2, RNPS1, STAG3, CD1E, PLS3, COL1A2, CD28, NUP98, ASF1A, C3AR1, SMC6, KRTAP1-1, ZNF221, TEK, HS3ST2, P2RY13, S100A12, FOXI1, CD37, WDFY3, HNRNPA2B1, CD22, TYR, PARP11, MFAP3, MAPK1, CUEDC2, COL6A2, PTTG1IP, ENO1, COLEC10, GIPR, CANX, BANP, CSNK1G3, UBE2G1, ZMYM4, COX7C, CEACAM3, GPR183, EMCN, ALDOB, CD1A, TMEM11, GBP1, STPG2, RER1, MYL1, SLC16A7, CD7, CAV1, FKTN, THOP1, MMP3, DSC1, CD63, CCR7, IL5RA, FCER1A, RGS11, CD4, CUX2, TP53TG5, PLCG1, LAG3, LILRB4, RGS1, AIMP2, INTS5, TAF6, CAMP, KRT6B, CACNA1S, KDELR2, ATP6V0A1, DYNC1LI2, COPB1, H2AX, TRAT1, EFNB3, ZNRF4, HTR1B, KRT7, COQ3, TSHR, CACNB1, GGA2, TNNT2, CD27, IPO5, DES, MAL, HOXB9, CCL22, COX4I1, LILRA2, MLF2, IL1A, LAMA3, AMBP, CAPN2, KLF1, CILP, CD1C, SGCG, GGCX, CD209, CCL24, CNN1, PTEN, PMFBP1, MMRN1, KIF22, MED1, RFX2, RASSF7, SLC45A2, COX5B, DDX47, MAB21L2, DAB1, UBE2I, CDK1, TBXA2R, LMTK2, CD72, POU6F1, CD34, LRRFIP1, C1QA, IDUA, HBB, PPP2R1B, CA1, ELK1, KDM6B, SLC5A2, CBR3, CDH18, CRYBB1, VPREB1, PCOLCE2, CXCR5, CETN2, CIRBP, KCNMB1, CD96, GJB5, CTSW, HAND2, S1PR2, MMRN2, CD3E, SPINT2, GPD1, DUT, PRMT2, ADAM12, CCR1, CCL23, PRKG1, LILRA1, SPINT1, FLT3, CDC27, NFYA, IFNG, CSN1S1, KCNA2, ATP5F1C, KIR3DL3, BLK, SLC31A1, TPP1, LAPTM4B, ARHGEF15, PADI4, TNC, DSG3, CENPA, DAPK2, ALDH1A2, F3, POLE2, PTCRA, HRH4, HIVEP3, CD68, MYBPH, CRHBP, CD79B, CST7, CDC50B, GLB1, SURF2, IL18RAP, KRT2, CLCN5, ARPP21, ZBTB32, TLL2, RNF113A, GYG1, CD3G, CD19, TNFSF18, HMOX2, ERG, SIGLEC6, PDCD1, ELFN2, BAIAP3, PLXDC1, SLC6A13, CD5L, CSNK1A1, HOXA3, SACM1L, ISLR, DENND1A, CCL5, IRF4, MCF2L2, PRG2, MPO, ZNF3, TKTL1, HDC, CHN1, CFP, S100A14, MLH1, HDLBP, SPIB

Column: 41598_2022_12610_MOESM2_ESM.xlsx-Supplementary_Table_S14-Unnamed_12
Caption: of patients in the BKT cohort are shown in Table 1 and Supplementary Table **S1**  Supplementary Tables
Genes (367): HSPB7, DAGLA, KRT17, MCF2L2, CSF2RB, CCNB1, CUX2, ISLR, CHAF1B, NDUFA1, NFRKB, INSL3, C1QB, CD244, GRIK3, VPREB1, ZNF282, PRMT5, SDS, CACNA1C, CAPN3, CABP5, FCGR3A, MPO, LYVE1, COL1A1, NT5C, UTP20, VENTX, CD79A, GZMA, PDCD10, GLT8D1, COG2, GPR183, CTLA4, CACNB1, DPEP2, H3C3, TSHB, ELAPOR1, HRH2, POLDIP3, EPB42, CCL8, BUB3, APCS, COL19A1, SLCO5A1, NCKAP1L, HLA-DOA, HTR1B, COX7A1, PNOC, GNA15, BLK, MGAT5, CD36, CFP, LILRB2, LY9, CETP, CCDC88A, TSPAN32, TXNL4A, CANX, TTLL5, CDHR1, CSF1, UBE2I, CLEC4A, SIGLEC8, ABTB2, ZNF221, ADIPOQ, CCKAR, MGST3, CD1C, MYF5, CCR6, HCK, CA8, GPR65, CDC25C, NKG7, PI3, KCNN3, CD22, PRL, TCEAL4, SERPINB10, LTF, COL3A1, PTGDR, COL5A3, PRKAG1, UBE2L3, CSF2, DHX9, HTR2B, CDH15, ABCC2, RHAG, FBXL5, MAPK12, CCR7, THBD, CHI3L1, CCN4, ENTPD1, SARDH, PLCL1, ERC2, GZMH, SSR4, KIR2DS5, H2BC17, CLU, CYP19A1, CSNK1G3, ITGB5, EAF2, COX8A, PREPL, CD4, COMP, COL10A1, REM1, HIC1, MPHOSPH6, AKT3, RNF7, MYL12B, IPO5, MS4A6A, CYBB, FLT3, FPR2, MMRN2, GJB5, UAP1L1, TRAF3, FCRL2, ATG2B, IPCEF1, CEPT1, MS4A3, CALR, KIFC1, NCR1, H3C1, ITIH4, HNRNPL, CHIT1, CRTAM, NFATC4, FOXC2, CD3D, CTNNA1, DIPK2B, PCNT, BPI, ESR2, LTK, GRIA1, SRSF7, TRADD, CD5, MYOG, TYRP1, COL8A2, LAG3, PWP1, CDC123, IGF2BP3, CD3G, CD72, RNASE2, RGS13, ZBTB32, COLEC10, STEAP4, RYR3, DYNLT1, CRYGD, FCER1A, FDPS, MYH2, FARP2, FDX1, FLNB, AP1M2, LRRC36, ROBO4, CCR1, HOXA11, DPF3, ETV3, CD70, COX5B, ZMYND11, CD163, HAND2, CDC5L, MRTFA, CTRB2, CSF1R, HMBS, HDLBP, SH2D1A, CACNA1S, OSM, TLR7, VCAN, MINPP1, TNFSF11, CD63, ALDOB, HADHB, JAK3, GGCX, FPR3, TPSAB1, TPO, LAMB3, CPA3, CACNB2, CAMLG, PSD, TNFRSF13B, AMBP, KIRREL1, CXCR2, PTPRCAP, ABCA6, FOXP3, CD8B, CAV1, CXCL9, P2RY13, APOF, ATP5MC1, SGCD, CD19, CD3E, CD226, CLEC7A, CCR8, AIMP1, CD1B, PFKFB4, SHQ1, NDUFA8, HOXD10, COX15, PRELP, TIE1, IGLL1, CD33, EPHA1, HOXA3, FASLG, TBC1D5, DPT, LAIR2, TBX4, FANCA, GNAS, CTSG, SKI, TGM5, CD209, GRIN1, PTGER3, LAMP1, CXCR6, KDR, ANPEP, MYOM1, DRC4, DEPDC5, PKLR, CUL1, DDX3X, CHEK1, TACSTD2, VPREB3, HMOX2, EMILIN1, MBD4, TNFSF18, SHLD1, CD79B, PLXDC1, SIGLEC6, SLC4A1, PLCG1, AP4E1, GLUD1, NEK1, CDK6, TREM1, CD7, RUNX3, TNC, CD40LG, SLC19A1, EMCN, ART3, COCH, LMTK1, CSNK2A2, RAPGEF6, SMAD2, FKBP15, HPGDS, C9orf50, PSMA6, EIF4E2, SPAG8, MYL2, PTP4A2, PRTN3, PRF1, CLEC1A, ITM2A, FTO, LAD1, PTPN4, FRYL, DAZL, CELSR3, IRF6, CTNNBL1, ICOS, XPO7, CENPA, IL16, GMFB, MYCT1, CD68, RRP1B, CILP, SLAMF1, SAMD3, SNX2, DSP, CCL18, MGAT2, TAF15, SLC9A5, PRG2, TSPAN13, PAK2, POMP, GFRA2, UBE2G1, CACNG1, PCM1, PRMT2, GMIP, IER3, DOC2B, GPR15, BAIAP3, CLEC10A, MUC3B

Column: 41598_2022_12610_MOESM2_ESM.xlsx-Supplementary_Table_S14-Unnamed_13
Caption: of patients in the BKT cohort are shown in Table 1 and Supplementary Table **S1**  Supplementary Tables
Genes (365): RAPSN, CD34, RHAG, LOXL1, CDC14A, IL12RB2, MNT, MS4A1, MGAT2, EREG, C3AR1, RAB3GAP1, CCR7, PVALB, NOL9, TECPR2, COX7B, SMC6, HIC1, C1QA, IFRD2, IDUA, FCRL2, DSTN, COL14A1, CTBP1, NUP205, CXCR2, PSD, ADIPOQ, MRPL15, DSP, MMP8, MS4A6A, TP73, KIF11, SSTR3, CLDN5, IGLL1, KCNK10, CMKLR1, NOTCH4, MDH2, ARHGEF1, COL5A1, CHMP2A, CALHM3, GRSF1, MMP25, MTRF1, GIMAP4, DPP4, AGK, GALNT8, RANBP9, PDCD1, PADI2, VSIG4, IL5RA, ERN1, REM1, SLAMF8, PRKG1, RGS1, COX15, EXD2, CSF3R, GPR171, CSNK1G3, TPP2, PBX4, CD79A, CDK9, SNED1, HOXB2, EZH1, CUL7, CASP10, CHAD, L1TD1, ESAM, UBE2B, AAK1, RHCE, DYNLL1, APOL3, DNAH6, SLPI, CAPNS1, ITK, CLCN7, CHI3L2, TSPO, ZNF236, ABTB2, FOXP3, FCER1G, CEACAM4, CACNA1A, CCR5, CD38, NCF2, COXFA4, PRG2, OSBPL10, BAIAP3, S100B, VCAN, CACNG1, KANK3, TCF21, PLCG1, CACNB4, RNGTT, KCNAB2, EIF2B2, DCTD, APBA2, CD101, VPREB3, KCNK13, CNMD, PTPRJ, COL8A2, RUVBL1, AOX1, DEFA4, ELAVL3, GIMAP6, ITGB5, BTN2A1, COPA, SFN, LTK, GZMK, PI3, DLAT, HDAC6, CACNA1D, CXCR6, COL1A2, MORF4L2, PKD2L1, TIE1, KLRG1, GPR4, CYP27A1, IMPACT, TMED9, SERPINB10, NSMAF, TREM1, MS4A4A, MYH1, FST, LRRC36, GUCA1A, SH2D3A, DYNC1H1, CNN1, MERTK, GPSM3, KDR, DPYS, LTC4S, CYP19A1, CCT6A, JAK3, HINT1, BRDT, CLEC5A, NPAS1, IL18RAP, CCN2, NFE2L2, SPN, HEXB, EIF1B, KIR2DS2, CLSTN2, APCS, MED1, SH2D1A, WNT16, HAND2, FEN1, AHSP, CYBA, GZMA, CASQ1, ANPEP, CILP, TRAT1, PKP3, MGMT, LAD1, GJB3, NDUFB1, CCL13, ALG8, PTEN, ACE, CSF1R, ZNF771, CD8A, GNA15, ROBO4, BUD31, CHRNG, DLEC1, INPP4A, P2RY13, GNB3, HOXA3, PRF1, COL5A3, ZNF701, BLVRA, CTLA4, TCTN3, DAPK2, ACD, H1-1, CHI3L1, CXCL3, ICOS, ANOS1, QRSL1, SPIB, CSF2, APOA1, NMUR1, RUNX2, GGCX, CD63, CTSG, KRT6B, SPTAN1, SRP54, HPD, RNASE2, EFNB3, LY86, NKX3-1, IRAG2, CD1C, PLCL1, CDA, FLT4, SIGLEC1, ZCCHC8, TUB, CENPA, H3C1, CDK1, NKG7, DYNC1LI2, PLS3, CYBB, TNFRSF13B, CPA3, KCNE4, PTGDR, GRIA3, LYVE1, TMEM39B, MGAT5, HRH4, CANX, TSLIG3A, UNG, CD40LG, SRSF10, NCKAP1L, CD7, CDK2, CD22, HEXA, IFNG, MMP3, H3C3, DHX8, TRAF3, VTI1B, PCNT, GABPA, PFN2, APOF, TUBB1, AMBP, CD79B, PNOC, DPEP2, LY9, DEPDC5, PNPLA2, CRYBB1, CCR4, PSMB3, CENPF, LSP1, FCER2, JAG2, KLRD1, MAPKAPK2, CCL22, MYO9A, CD3E, CXCR3, CNR2, TNFSF11, KCNA5, NT5C, CLIC1, PTPN4, DAB1, CD209, EYS, HOXD11, MYCT1, FMO1, HMGB2, ARPP21, ZNF611, CFP, TBC1D16, SIGLEC8, PKP1, UBE2G1, SP140, CD6, GATA1, CRISP3, CABIN1, EWSR1, TFEC, MMP19, KARS1, RGS11, PAICS, DVL1, B3GNT3, SCARF1, GYS2, CBY1, POU2F1, DNTT, ARHGEF15, CD80, GNG5, ADNP, FMO3, XCL1, FLT3, LYL1, CD3G, FBXO40, PSMB5, VENTX, PHF20L1, CD27, LPAR4, NFATC4, SIT1, SIGLEC6

Column: 41598_2022_12610_MOESM2_ESM.xlsx-Supplementary_Table_S14-Unnamed_14
Caption: of patients in the BKT cohort are shown in Table 1 and Supplementary Table **S1**  Supplementary Tables
Genes (340): PHC3, TRADD, SSR4, DAZL, CD40, VPREB3, ERG, ADAM18, PNPLA2, GTF3C1, FIBP, POLR1G, TBCD, QPCT, BRD2, KRT1, KRT5, TREM1, ISLR, CD9, MSH3, KANK3, RAPGEF1, GP1BA, CCR6, CSF1, C5AR1, UBAP2, HPD, CD37, GPR137, HOXB3, SGCD, CLEC5A, QRSL1, MERTK, LAD1, FCER1G, RHOF, PLCG1, MLH3, CYP19A1, GJB5, CNR1, INSL3, YME1L1, COPB1, GAST, PILRA, CAV1, TTN, CD8A, KIF22, APOA2, VPS54, CD70, PURA, CASP5, FLRT3, ST14, CD81, KCNJ13, COPA, TRIM3, FDX1, HES2, CCN4, NOP53, TKTL1, LAIR2, LY6H, PRG2, EPHA3, EXOC1, SLC31A1, FBXL20, COL5A2, COL5A3, LAPTM4B, NDUFS2, PREB, POLR2A, HCRTR2, E4F1, ZNF471, SLC1A2, CCR3, BEST1, MYH2, CST7, DPEP2, AOX1, BAG3, NKG7, SH3BP1, CXCL9, CALB1, LAG3, DAB1, IPO5, CDH15, TLX2, DAD1, SH2D1A, CD164, PLCL1, SPTAN1, KCNJ14, TBX21, CD6, GATA1, DGKB, MBD4, GPR171, LYST, ARHGAP15, SIGLEC9, CD160, LAPTM4A, TSHR, CCDC81, RFC4, CFP, PRF1, CCL4, APCS, GPR52, RBL2, ANKRD55, DUT, SCAMP3, CAPN2, CTNNA3, RARA, TRAT1, ANK1, DNAJB14, SLC19A1, KRT19, HSPB6, LTF, CCL17, ASH2L, KDR, MMP25, PRKCB, NOTCH4, FNDC3A, CNKSR1, WNT16, CXCL10, ARL6IP4, CLIC1, GIPR, HBB, C8A, MEP1B, POP5, TRPM6, DBI, CELSR3, CDK5RAP2, CD80, CLTC, RORA, RHD, HIF1A, HAUS3, PTGDR, CDSN, SGCA, DEPDC5, DCN, GGA2, MRPL28, ITGA2B, MMRN2, FCMR, ADGRE1, TPP1, CLEC1B, HRH4, MSR1, LILRA1, ARHGEF15, COL3A1, PTCRA, WASHC3, MGAT5B, HPGDS, KIF26B, EGR4, CD5, GPR3, ERN1, PNOC, TCL1A, PIR, SCRG1, HARS1, ITGA8, MTRF1, DIAPH1, RUVBL1, ADAMTS12, RALA, IL1A, H2AZ1, ANKRD1, CTSG, MAK, CTLA4, CD1B, TRAF1, CHMP7, DAB2, ECHS1, GNLY, P2RY14, SNX2, ZNF197, SARDH, MS4A6A, SERPINB5, HEXA, CD22, FCER1A, DLG4, HK3, XCL1, RADX, ZBTB32, CPAP, CMA1, MMRN1, CDC20, GNG3, CAST, RUNX1, ZNF264, PI3, RNASE3, USP6, SIRPG, KCNK13, CSF3R, LRP4, TULP4, TBX4, UBE2I, CD63, GOLGA4, KCNJ1, CDC14A, DPT, TPR, CCDC88A, RASA2, MIF, SOX15, CD28, DLEC1, IGBP1, CLEC1A, CILP, PTGIR, OMD, NDUFA8, NCKAP1L, MCM3, ZNF16, FCN1, CACNB2, CETN2, F3, CD8B, MAPK14, CASQ1, SFN, SLC1A7, TCF21, GYPA, CHI3L1, C19orf53, FCER2, CD1E, GZMK, DNAJB1, FUT5, TLE3, CXCL13, TPM3, CCR9, SLC25A32, SORCS3, TREM2, GZMB, GPR15, CD79B, LPAR4, GK2, CHST15, ICOS, ESM1, PAX2, VWF, RGS1, PRTN3, CCL23, ANPEP, ELN, CPA2, CETP, FASLG, RABGEF1, GNG7, SNED1, AP2M1, PSMD10, APOA1, AP1M2, COL1A1, DIO2, BMS1, NPAT, NFE2L2, GJA4, AIMP2, ZFTA, NDUFB7, CD3G, MAN2C1, LAMA3, PGM1, ADIPOQ, TRMT112, CYBB, NDUFS5, EIF4E, EGFL6

Column: 41598_2022_12610_MOESM2_ESM.xlsx-Supplementary_Table_S14-Unnamed_15
Caption: of patients in the BKT cohort are shown in Table 1 and Supplementary Table **S1**  Supplementary Tables
Genes (341): C9, CUX2, PRL, UBE2B, TNFSF11, S100A12, SLC19A1, GNG3, ITK, ARL8B, GMFB, LTBR, ZKSCAN3, CDH12, GIPR, POU6F1, GZMB, COPB1, TP53AIP1, DPYSL3, IKZF4, VWF, POU3F3, TMED1, RNASE2, GOLGA4, COG2, COL10A1, TNFRSF10C, CDK9, MAPK12, UBE2N, ZNHIT3, EMD, ENO1, COL6A1, FGF12, CCL8, H2AZ1, CDKAL1, IL12B, CD8A, KIF3B, GOSR2, TNXB, STAP1, FOXG1, GZMH, IL1B, CNKSR1, ZNF629, ABI1, NKRF, MGAT2, SIX1, CHRND, IL1A, CCNG1, ALDH1A2, BAHCC1, HCK, ECT2, CCDC18, SOX15, CR1, PRTN3, CLC, HDC, CSF2RB, ELAVL3, RGS13, MYO16, CD96, ROBO4, DIAPH1, PSMG1, GOLGA3, CD8B, CLCN1, DLEC1, TNFRSF4, ME1, LAMP1, COX6A2, HIC1, CLCN5, COPS8, RPA3, DBI, CDK7, THADA, TRIM48, MYL4, MBD4, SLAMF8, PIWIL2, EPX, CLEC1A, CXCL11, PKP1, ELANE, DEFB1, CD160, ABCB1, MKI67, CPA3, DUT, MS4A2, KIAA1614, PPP2CA, CCR5, KRT6B, ZBTB22, LAG3, DDX3X, MMP8, POLE, PHF20, HTR2B, AFF2, HEXB, CSF1, SUPV3L1, FAM124B, GP5, MMP17, DPT, PDCD1LG2, CHAF1B, MS4A6A, LILRB2, FGR, NUP210, MORF4L2, MYL6, ADGRE2, CDC27, DPEP2, RAPGEF6, RBL2, HOXC10, APCS, ADCY1, TMEM40, XPNPEP3, CHSY1, CD6, CYBB, PRELP, BST2, GTF2H5, SULT2B1, DEPDC5, CPB1, PRKG2, ADAMDEC1, ERLIN1, CBLC, CUBN, LPO, KIRREL1, TNNI1, APBA2, ELL, QRSL1, GRM6, LGALS1, GPN3, CHST15, NDUFS5, CD209, TNFRSF13B, GYPB, GPR171, CCL17, KANK3, IL2RB, GDF5, CDKN3, PNMA8A, CTSW, HTRA2, DCT, KIR2DS1, XCL1, AOX1, LIMD2, NR2C1, DVL1, MAP3K9, CAMK2B, NKTR, TRA, PREB, CSF3R, CHRM2, KIF22, SLC45A2, HSP90B1, CXCL13, ZAP70, FAT2, PCDHGA11, NCF2, KLHL9, LEPROTL1, HSPB7, SFN, CNR2, TNFRSF14, LAPTM4B, CHIT1, COX4I1, LAIR1, SARDH, LECT2, CACNB4, GPR25, LAMB3, APOB, COX5B, ZBTB32, F13A1, CD80, PTGDR, NAP1L4, KNG1, HMOX2, CCL22, NFATC3, TNFRSF17, IARS1, SIRPG, NOVA2, PLCL1, FCER1G, GPR183, AHSP, UBASH3A, MPZL2, STUB1, HYAL2, GZMK, GCM1, GPR52, TGFA, KLF15, ADAMTS12, FOLR2, CCNC, TRAT1, FKBP15, FCRL2, HLA-DQA1, IGLL1, THEMIS, PRKAG1, KLF1, ISLR, MSL3, CLEC10A, SNX2, GPR15, PTPN4, RING1, UTP20, COPA, CORO7, APOA2, RALA, FLT1, BTNL8, HS3ST3B1, RPL8, MYH7, CRTAM, SLC4A1, PRX, SNUPN, CCR3, PILRA, TACSTD2, FGF18, COL5A3, NFYA, GP1BA, NNAT, H3-3B, TREM1, TRMT61A, DPP4, CD4, CXCL3, MED7, CCL23, NDUFB4, NFKB1, EIF2S2, LAX1, COL1A2, PNPLA2, SEC24A, CLTC, ECHS1, CGRRF1, SGCD, CLCN7, CLTA, DNASE2B, PSMD2, FBXL5, CHD1L, KCNJ1, CD69, MMP3, MNT, HBD, FCAR, NFATC4, CDH15, CCL1, CEPT1, DSP, FANCA, TRPM1, PDCD1, SP140, LDLRAD4, COL19A1, RUNX3, FDPS, CX3CR1, APOA1, HBB, ZNF710, CHI3L1, COL5A1, NCR1, SGCG, CD1E, SIGLEC6

Column: 41598_2022_12610_MOESM2_ESM.xlsx-Supplementary_Table_S14-Unnamed_16
Caption: of patients in the BKT cohort are shown in Table 1 and Supplementary Table **S1**  Supplementary Tables
Genes (320): TUBA1B, JAK3, SH2D1A, CCL7, PI3, AAK1, IRF4, TBX21, SOX15, SNRPD1, BANP, ERF, RAD9A, FGF7, CD80, MAP2K5, EXD2, SPAG16, HS3ST2, PRF1, NKAPD1, ACTR1A, SCEL, EDNRB, SEC24A, FAM174B, TEK, HS3ST3B1, CCL8, COL6A2, ARHGAP15, TPP1, GPR15, LST1, GDI2, LSM2, MMRN2, MEN1, CREB5, HINT1, MMP19, ERN1, CMKLR1, FCER2, GZMK, CHRNG, FCN1, FPR3, ECHDC1, CLEC10A, COX7B, EDA2R, CD72, CTBP2, CR1, GATA1, HPGDS, COPB1, P4HB, STAG3, HYAL2, INHBC, FGFR3, PRMT2, PPP2R5C, FBXO7, CCR1, MORF4L2, AP3B1, CDK4, CCR6, TRAF3, APOA1, DSC1, CSNK2A2, COL6A1, COL3A1, OMG, TMEM39A, RPL38, EIF6, RAB25, MCF2L2, SLC11A1, MMP17, DPP4, MLH1, ELF3, APOA2, CLIC2, H4C6, MYBL2, SOX18, PDE3A, CD7, CD8B, IFNAR1, GAD2, CETP, ASAP3, SLC1A7, LDB1, CNTFR, CXCL9, REM1, PPP2CA, DCTN6, MUC6, GPR171, G0S2, CX3CR1, FLT4, COMP, PILRA, NPAT, FCRL2, CSN1S1, RBL2, TSPAN13, SMAD5, TNFRSF25, CEMP1, DNASE2B, FDX1, SLC17A4, ARHGAP33, PSD, ADGRE3, IL18RAP, NBR1, APOBEC3C, NFATC4, PARP11, KLRG1, HBD, HECW2, KRTAP1-1, DAXX, TSC1, AHSP, RGS1, CCL24, GOLGB1, GNAS, CUEDC2, CD69, BEST1, DNAJB1, KIF3B, CLEC4A, HAMP, CHRND, ZFC3H1, EMCN, MLLT1, HMGN4, TOX, CRTAM, NEK2, LTK, PNP, SIM1, CD33, CDH19, SULT2B1, IMPDH2, IL1B, TRRAP, VPREB3, GPD1, FGR, KSR1, EIF4E2, ADAMTS12, CXCL5, CD37, RNASE3, EPHA3, DVL1, CLIC1, MTMR3, HNRNPU, TBC1D16, MTRF1, TNPO3, KRT75, IFT38, CLEC5A, S1PR2, CSF1R, ETF1, CELF4, CGRRF1, CCL25, MYOZ1, PIK3C2A, CLSTN2, PTN, CETN3, HOXD1, CCR5, KLF1, M6PR, COX8A, TMEM147, UBE2L3, RNF34, PODXL, CALB1, CCR2, GOT2, MRPL24, HMOX2, CHMP7, IL5RA, COLQ, PHF20L1, ITGB4, SUPV3L1, PCDHB3, ELN, MDC1, DIPK2B, XPNPEP2, MRC2, RNF216, ABCB4, RARA, APOC3, MPHOSPH6, DLK2, UBE2G1, EWSR1, DLG2, MAP3K7, NFRKB, TNFRSF13B, POU3F3, RNASE2, DUSP5, MPO, IL2RA, PTGDR, HSPA4, LAP3, GYPE, NKG7, DEFA4, TRPM6, USO1, CPA1, PLCL1, KRT14, ZFP36L2, TXN, HMGB2, CENPE, SNPH, FBLN2, SPAG8, PTEN, COPZ1, RETN, SSNA1, FCMR, CXCR2, DR1, CNKSR1, GZMM, MYH8, RPL37A, ITIH3, HNRNPA1, GRB7, FXYD7, ECHS1, AP2S1, LILRB4, TBCC, CCL19, CLCN7, MACROH2A1, HK3, CTNNA1, CXCR5, CRYBB1, B3GNT3, INPP4A, COPA, RPA1, CD19, S1PR5, CTSG, CD86, LEP, TREM1, CDH18, MAPK12, CCDC81, NCALD, ICOS, HDC, MMP25, WRAP53, MASP1, GPR3, GPR18, LSM1, APCS, RUVBL1, SLC16A3, FGF9, TPP2, FARP2, ZMYND11, LLGL2, STAT2, IPO5, TNNT2, CCDC57

Column: 41598_2022_12610_MOESM2_ESM.xlsx-Supplementary_Table_S14-Unnamed_17
Caption: of patients in the BKT cohort are shown in Table 1 and Supplementary Table **S1**  Supplementary Tables
Genes (313): CCL7, SLC31A1, SLITRK3, SLC5A2, FBXL8, GPR19, CRYBB3, CCL13, CTNNA1, CLEC10A, COPB1, CCL22, UTP6, CEACAM4, TACSTD2, NCKAP1, WDR18, COL6A2, RALA, ACE, HHIP, TNFRSF13B, ERBB3, GAP43, SACM1L, RPL38, TKTL1, MATN1, MYO1F, ITGB4, SCN5A, MUSK, ICOS, PNPLA2, SPATS2, IFNAR1, GPR183, EIF3E, DNASE1, RPS6KC1, PRB4, PDE6D, PWP1, HMGB2, MBD4, ITGAX, SPINT2, LTF, ITIH4, GPR68, H2BC14, DPP6, MGST3, PTGES, SCRG1, DYNC1LI2, IGLL1, HOXD11, PPP2R2A, IL3RA, GRAP2, TSSK1B, ELANE, ZAP70, FGF7, RNASE3, LAIR2, MEFV, RHOD, FPR2, CNGA3, TRIM28, IRF6, VPREB3, MYL1, S100B, CLTA, CD180, KLF15, HADHA, GP5, PTN, TMEM222, COL6A3, UPK3A, PCNA, MYCT1, LSR, HOXA1, CLIC2, PURA, IFNG, CKM, PCNT, LGALS1, EBF2, ELN, CCDC121, POP5, SLC16A1, APOC1, HDC, ARHGEF15, APOC3, RIPOR2, GNB3, TSPAN32, RETN, VPREB1, FDX1, CD79A, CCL8, PTPRJ, DUSP2, GH1, TNXB, HNRNPA2B1, HERC3, PSG11, PARN, PPP2CA, NHEJ1, PKP1, DR1, GALNT8, ROBO4, RNASE2, SMAD5, CSNK1G3, CYBB, NFE2L2, AHSP, LAPTM4B, NUCLEOLIN, JMJD6, SULT2B1, LRP8, GPI, UBE2L3, RRP8, DNASE2B, GIMAP5, SLAMF8, SAMSN1, MMRN2, S100A14, PGLYRP1, DOK5, DAXX, FOXI1, KRT5, NUMA1, IL5RA, EIF2B2, RASL12, TRPM6, DGKA, CLEC7A, HEXB, ATG2B, TSPYL1, EIF3G, BAIAP3, TRIM27, ABCC2, SLITRK1, IPO5, H2AC8, CNR2, PF4V1, NCR1, DNAJB1, GPR17, CDC50B, RIPK4, FBXW4, SLC7A10, GADD45A, ETV3, TNFAIP3, PTGDR, FRMPD4, PLS3, CX3CR1, COL5A1, MS4A2, CRH, KIF22, BCKDK, UBE2G1, CYP27A1, KCNJ5, GJA4, GJB3, APOA2, HBB, FMO2, NEK1, CCR5, PODNL1, KCNC3, XCL1, CHRM5, SOCS3, RAB3B, TUG1, CIAPIN1, SORCS3, QPCT, COPA, MMP28, FGG, BLNK, ALDH1A2, MSR1, CLEC2D, FOXG1, STAR, EPN2, KLRG1, SMCP, CENPF, CD96, SDF2, CSTF1, MRTFA, SPEG, CCR4, HNRNPA1, CMKLR1, SLC19A1, LAD1, CD86, SON, NPHP4, MGAT5, PPM1F, IL2RB, COL14A1, SEC23IP, SLC29A1, EPHA1, ELL, LAPTM4A, HTR1B, SMC6, LY6D, H4C6, FASLG, MBTPS1, ERN1, ETF1, MYBPC2, CEACAM7, VAPA, CHRNG, ADM2, APOE, CAMK2B, DIAPH1, CHGB, TRAT1, SPTAN1, SNTB2, FTL, CXCL10, PTGIR, CST7, CDK7, APOA1, KHDRBS2, DHX16, RNF113A, PPIB, RPLP2, TIMM8A, ERAL1, SBF1, MKRN2, PRRC1, IDUA, GZMM, BTNL8, NPAT, COX8A, SVEP1, ZBP1, CDK10, CSNK1G2, RASA2, POLR2E, TIE1, ZBTB32, FGFBP1, FCER1A, FOLR2, CD72, HLA-DOA, PHF7, MGAT2, TPP1, PPWD1, CD68, YIF1A, CSF3R, NMUR1, CRISPLD2, MMP11, CD7, TTN, GPR18, KIF2A, HIVEP3

Column: 41598_2022_12610_MOESM2_ESM.xlsx-Supplementary_Table_S14-Unnamed_18
Caption: of patients in the BKT cohort are shown in Table 1 and Supplementary Table **S1**  Supplementary Tables
Genes (291): OMD, CPB1, TSPAN32, CTLA4, SSR4, APPBP2, RBL2, CDH18, AP1M2, EEF2, GP1BA, ILK, GEM, COL6A3, COPB1, NBR1, DCTD, MAP3K9, SALL1, MAPK14, GNG3, COPS6, NUDCD3, PSG11, MYO9B, CD79B, GIMAP6, PAX5, SAMSN1, NCK1, DOK3, ITGA8, MMP25, GJB4, FSTL5, CX3CR1, POLR2G, ARG1, MBNL1, CPA3, CPAP, IL10, RAPGEF6, IFNG, APOC3, GPR15, CMKLR1, EIF3E, AIMP1, SIRPG, NFATC4, CKM, GOLGA3, SUPT6H, ASAP2, SIT1, CSNK2A2, PKLR, STAB1, HS3ST3B1, PTX3, NGDN, PFN2, STAG3, TBX5, COX7C, CUEDC2, IL9, PARP2, FIBP, DR1, PCDH1, JUP, CXCR6, CRTAM, RIOK3, GAD2, DEPDC5, SON, HLA-DOA, S100B, KCNJ1, GATA1, AFTPH, IL3RA, PPP2R5D, PSMC5, KSR1, MYBPC2, CHST7, SUPV3L1, ESR2, GP5, GZMB, APOC1, TNFSF11, EPHB2, EBI3, CXCR1, IL10RA, CLDN5, SNUPN, HRH4, TNFSF18, DCSTAMP, ICOS, DHX8, EPX, ZBED2, HEXA, CD209, MNT, IL2RB, IFT38, CD96, PRDM2, CYC1, MSL3, QPCT, HCK, CA14, DSP, PGF, SLC19A1, CXCL11, CLEC10A, ITK, CRYGC, PSMD10, NCF4, CCL17, MIOS, EWSR1, ZZZ3, CRYBB1, ZCCHC8, KRT6A, ERF, CD244, APOH, GJB5, SH2D3A, CTBP1, MYOZ1, PRKG2, TRADD, SNPH, CUX2, SLC15A3, S1PR2, NFE2L2, MTMR3, TRAT1, CSF1, PGLYRP1, AFF2, FAM76A, KLRG1, HNRNPA1, IL5, SLC31A1, MYL11, RNASE2, ITGA9, VPREB3, ZBP1, KLRD1, FPR3, GLDC, TPO, TUT1, COX6A2, FTL, ADAT1, KCNN1, ATF6B, ITGB2, FBXW11, FSHB, KRT5, FDPS, KAT6A, MANF, CDK18, ELK4, PI4KB, CTSK, FABP6, DAXX, PLXDC1, SLC6A12, RPS6, HMBS, CYBB, MAPK12, FGFBP1, CREB5, SNRPD1, GABRQ, CLEC1A, CD79A, SPN, KLHL9, KRT75, CXCR3, TRPM6, RER1, SP140, PLCL1, LAIR1, SLC45A2, LPAR4, KDR, TSPO2, UBA5, PHF1, FLNC, POLA1, ERAL1, ITGB7, SLC1A2, GFI1, C6orf120, FAM124B, FLT3, LDHB, FN1, HES2, KCNA5, KANK3, COL5A2, CSHL1, ATF7IP, SMAD1, APOE, MYL4, FDX1, QRSL1, TIE1, SKI, CTSW, MS4A6A, CHN1, ANP32B, FCMR, GPR25, PNOC, TRA, CCR2, KCNK7, PODNL1, HPGDS, SSTR3, CCL4, DPP8, NDUFB1, GZMA, TRPM3, HNRNPH3, FFAR2, COL14A1, CSE1L, DAD1, STUB1, CCR1, PTK6, GRB2, COL19A1, LGALS1, SDC2, FBXW4, COL8A2, GNLY, MST1R, RAB25, FCRL2, GGNBP2, ZNRF4, IGLL1, TXNL1, APOA2, MPO, CPLX2, KDELR2, ECT2, FXYD7, FKTN, CETN2, RNH1, IL22, HCFC1

Column: 41598_2022_12610_MOESM2_ESM.xlsx-Supplementary_Table_S14-Unnamed_19
Caption: of patients in the BKT cohort are shown in Table 1 and Supplementary Table **S1**  Supplementary Tables
Genes (278): AGPAT4, DPEP2, KDR, WIPI1, KRT6B, DDOST, TNFRSF4, GIPR, XCL1, IPCEF1, GZMB, PRDM4, CYP19A1, TREML2, DIPK2B, MMP17, POMT1, HPGDS, CXCL13, AKAP3, IPO7, HDC, IL2RA, PDZK1IP1, PGK1, RNGTT, NPR1, PHKG1, RAG2, EIF5, ITGA2B, ZBP1, SOX15, KRT1, CSN1S1, PTP4A2, DIAPH1, COX7A1, ATP6V1G1, MYBPH, MBD4, GPR15, SELE, DGKA, GPR171, CNTFR, ARG1, GNG7, PLCG1, COL13A1, RBP1, SOX11, HPCA, CTSG, DUSP2, CLEC4A, GOT2, RALA, CTNNA2, KRT6C, MS4A2, GAP43, INPP5A, DGKI, LAMP1, TCF3, AICDA, HNF1B, GOLGA4, ICOS, RREB1, MICAL2, TMEM40, F13A1, CD209, FN1, CNN2, CLIC2, ITGA9, CCL18, TBX21, NYX, CYP27A1, HMGB2, IL10, SUPV3L1, DLST, OSM, CDK5RAP2, SCRN1, FBXL8, NMUR1, POU4F2, RRP1B, DAXX, CSF3R, NR2C1, EMILIN1, CHGB, KCNMB1, IL18RAP, AP1M2, TMEM39A, OCRL, PI3, TRAF1, PSMD4, ASGR2, GNLY, TRAT1, DDX50, DPP4, KRT6A, IL17RC, TMED1, OLIG2, CX3CR1, FGR, PRTN3, CD164, CTSW, RUVBL2, C19orf53, GNA15, SPAG8, SLC6A7, ATP8B4, RAB25, GABPA, CXCR2, MYOD1, TSPAN13, HLA-DOB, STUB1, REM1, SF3B5, MNDA, CLDN5, KCNJ5, CTLA4, CTNNA1, LYVE1, MAB21L2, RPL37A, GBA1, PDGFB, CEPT1, APOE, CCR2, ZEB1, PLCB2, MEF2C, ZBTB40, FGF9, FNBP4, SNX2, SLC1A7, NKG7, GGA2, IGLL1, LONP1, DPAGT1, ZMYND11, CD79B, MRPS31, FLT4, ANKRD55, STAC, MPO, CRTAM, FPR2, BAHCC1, CYBA, HERC3, TGM3, KLRG1, NFE2L2, BAG3, PRKN, TULP4, DUSP8, SDAD1, EMCN, CPB1, APOC3, EIF4G2, MLANA, P2RX7, NAALADL1, HTR3A, FMO1, HADHB, HK3, NGLY1, NGDN, IL18R1, KEAP1, CIAPIN1, PGLYRP1, CTRB2, RARA, POLE2, DHX34, PPP2CA, DDX10, LRCH4, SOCS3, AGK, LEPROTL1, KLRB1, GDI2, DR1, FCRL2, FOSB, FGF7, PLCL1, HLA-DOA, SLC6A12, MGAT2, GASK1B, EIF2S2, DES, EBI3, CSF1R, DNAJB1, CD3E, COPS2, GLE1, CYP11A1, CSNK1A1, MECR, GRM3, GNG3, LAIR1, MPHOSPH6, F2RL2, MYH2, MMRN1, CLDN4, TTN, LAD1, LY9, GP5, CHRNA4, FAM124B, MYH1, ITGAL, FCAR, CD163, FGFBP1, PURA, WNT2, COX5B, GZMK, SERPINC1, FTL, TFEC, GIN1, APOC1, CPA1, MASP1, HEXB, HCRTR1, PTPN11, CR2, HYAL2, ERG, LILRA5, COL6A1, PSKH1, ARL8B, IK, SON, REPS1, THBS1, KIF5A, SEC63, TBX5
